Paper: PMC8505454
Source: Rummagene, which extracts columns of genes from supplementary tables. Genes are given as human symbols even where the study used another organism, and not in the table's order.

Column: 42003_2021_2683_MOESM4_ESM.xlsx-S_Data_3-Unnamed_1
Caption: Supplementary Data 1-10
Genes (1259): TSC22D2, NOC4L, VPS13D, RTCB, SOX5, TAF4, OR4N5, MYO5A, VILL, WDR48, ADAD1, TTC21B, SIX3, STAC2, EPHB4, ANO8, FASTKD3, HUWE1, MRC1, SAMD8, ASXL1, RBBP4, TRIM36, SLC25A12, KCNC2, CHD1L, FAM111B, ARID4A, DDX6, INPPL1, OTOG, SNAI2, ZMIZ1, CABIN1, DGCR8, AHNAK, METTL5, PTPRZ1, VCAN, GRM5, RIGI, ARMCX1, ZC3H12B, SOX30, SLC38A8, CYP1A2, PTPRJ, KBTBD2, CCBE1, GOLM2, HMGN3, E2F4, CAPN13, FNDC1, OR10A7, LAMC1, RAD51C, CADM3, AKR1B1, PAH, HCFC2, GSE1, STRC, SYBU, ADGRB1, WDR74, CTSH, AHR, UNC13A, GPAA1, TARDBP, CALML4, FZD8, TOX4, RAB1B, ABCA4, MTMR12, GPR83, BAZ1A, CKAP2L, CCNJ, APOL6, PLA2G4D, RAPGEF1, PENK, RASGEF1B, VPS52, PIGX, SLC17A2, ADAD2, MAPKAPK5, NOP2, NCKAP5, ASTN1, DHX29, DNAH7, CACNA1H, NES, PHRF1, HEG1, ACACB, PXDN, BLTP1, CTSD, SLC11A1, RAD21, TNMD, KIF5B, LRRC4C, SSTR3, NECAB3, CLCA1, ZFP62, RAI1, PDIA3, PKMYT1, DENND4A, CPAMD8, ZCCHC24, RPL7A, CFAP69, CDKL2, PRCC, TLR5, EXPH5, MOV10, PHLDB2, HTR3B, SERINC2, PSKH2, SPNS3, NCAPD2, CC2D2B, LRRC17, FAT4, ADGRV1, SMARCA1, EPHA1, XXYLT1, CACNA1E, FCRL5, PUF60, SRPRA, PIGR, GPR37, LAMB3, NAA11, CADPS2, ITPR2, CSPG4, FBXO27, BCL6, SEMA3F, KCNN2, TENM2, GABRG1, NLGN3, LAMC3, CBLIF, ERCC4, ATXN7L2, CRIM1, EMC1, CHD1, SLC2A5, RUNX2, ATP6V1B1, KDM4A, CCDC18, CADPS, MACF1, ULK1, ACTC1, PON3, ADNP, KIAA1549L, CDH13, NDST4, TPH2, WDR81, CHGB, DNAJC25, AP1AR, ALG6, PPP1R13B, SNX2, ARHGAP21, AIRE, SIM1, SPRED2, MYOM3, DOCK1, IGSF21, ADCY8, SART3, PYGO2, NDUFS6, WHAMM, QRICH2, SPR, TEX10, TAS1R1, ANKMY2, LRRC74B, TCF4, ADRB3, NRK, NBEAL1, ADK, ATP7B, SPEF2, CDKN1A, DNMT1, SLC22A3, PTGFRN, ZNF773, COL6A3, KIF26A, TMEM151B, NIPSNAP2, DNAH17, DUSP11, U2AF1L4, SLC22A15, IL3RA, FXR1, ETV4, NIM1K, OR52N1, ADGRB2, KIAA1210, TSC22D4, SH3RF2, FBXL4, EML5, AVIL, SETD2, SLCO2B1, SACK1H, KIF20B, NXPH1, N4BP3, TNXB, GDA, ATIC, LCP2, KCNJ15, PAXIP1, EMB, FBXL17, SENP1, ANOS1, NAP1L2, NTM, SDHAF1, TNR, CIMIP2C, XRRA1, STAP1, GLI4, TBC1D10A, F10, HDLBP, TMEM97, RP1, ERICH4, DCSTAMP, SLC25A23, MCF2, ATMIN, ATP23, RPP40, NLRP1, ATF4, TRIM27, PAK6, TIMM17A, AP3B2, PROB1, TDRD9, CCPG1, PLXNB2, TECTB, KDM5C, BARD1, DSN1, EPHA7, DSTN, THEMIS2, ANKRD34C, IL2RG, FERMT1, PRICKLE3, COL4A5, CDH19, HERC4, CARNMT1, IDO1, KIFC1, YTHDF3, EP400, CARD6, ROBO1, RAD51AP1, GATB, TRIM47, TTC31, POMT2, RCOR3, PPT1, FGFR1, LAMA4, ACTL9, PLEKHA3, RRBP1, SCN9A, ZNF335, SPINT2, F11, ENDOU, FLOT1, ZNF12, HTR5A, IL36R, ALX4, TENM3, RPS6KA1, MPEG1, TMEM175, SLC5A7, RHCG, KIF24, ELANE, SLC9D1, CARD14, CXXC1, WWP2, STK26, ATP10D, ZBED8, EIF4G1, RSPO3, POLN, CARMIL2, FAM3C, MEGF11, IL33R, TMEM62, IFIT1, MYO1H, COP1, PMVK, IGFALS, SCEL, IQGAP2, SPATC1L, AKAP9, RAB17, MEFV, SLCO1C1, CELF1, TGM5, ZBBX, ACTN1, ASB12, HTR2B, ITIH1, TMTC2, LEO1, OR9I1, SMARCA5, NRXN3, STRN3, MTF2, CHST14, IGSF9B, TMEM143, TRNT1, HSPA1L, ZNF793, SOCS5, MGAT4D, AKNA, IL17RC, SALL4, WFDC9, CACNB2, PREX2, CCNI2, HSP90AB1, ELK3, CENPF, ARHGAP45, PPFIBP1, IGHMBP2, PSME1, FHOD1, GSDMC, PKHD1L1, PRR32, GSG1L, PTOV1, MAPK3, ING4, NAP1L1, NOS1, ANKRD22, TP53BP1, COL6A1, TGM3, TENM1, EVC, AP2M1, ANKRD11, UPK1B, THOC6, PDK1, MCTP1, ZNF648, EPHA5, ZNF234, ZNF488, ZNF275, GBA3, BRPF1, ATXN1, NUP98, DCC, LRP8, EDRF1, ARHGEF25, GSTO1, SLC26A6, ENPP5, PCDHB1, MEAF6, LRP10, SOCS6, TTLL11, MMP11, HCAR1, SAMD12, MSH6, CDC25B, RPAP1, PDGFRA, FSIP2, ANKRD17, USP3, GPR108, MYH13, RUNX1, GRXCR2, KLHL7, GRIK2, DCAF13, OR9G4, NKAPL, MCM3, SNTG1, SORBS2, YBEY, NTMT2, UTP6, LAMA2, LIPE, RBL2, STXBP5, SERHL2, ZNF420, KCNA5, SH3TC2, CLASRP, UGGT2, TM6SF2, PPIP5K2, NOXO1, POGZ, PROSER1, NLRP8, LONP1, TRAF3IP2, SCYGR8, ENKD1, OR2L13, RTL1, CDC42BPB, SLC35A2, SSRP1, DMBT1, CAVIN4, NEFH, TRHR, VWC2, FREM1, EML6, DMTF1, MROH2B, BCL9, CRISPLD2, ABCB8, AIMP1, CDH4, NETO1, PANX2, COL20A1, THRAP3, OR10A4, ZNF205, MORC3, BEST2, RIPOR2, SPAG4, NUCKS1, CELF5, ABCA12, NINJ2, SNX18, CRNN, TRIM7, COL19A1, SRBD1, DCHS2, OR2A5, OFD1, ZNF483, INTS8, ATP2B1, PHKA2, CDH7, USH2A, IGSF1, NPY5R, ACSL4, DMC1, F2RL3, NELL1, CHAT, HNRNPF, FLI1, SHROOM1, CMIP, VSIG10L, XKR4, CNBD1, UNC80, SEZ6L2, MEIOC, OR4D5, NFXL1, POLG, OLR1, OTUD6A, CACNA1I, KIF5C, THAP5, ZFP2, CAMTA1, MTCL2, ZBTB49, TRPC5, UNC5D, KCNG4, FSD1, TBX3, PC, SSC5D, FZD5, GLI2, ASB5, ZNF398, WNK3, BSN, TAOK1, TRPM1, ADAM30, CLN6, ADAM21, ADGRG4, SLC14A2, CDCA3, PRKCQ, SPTBN5, FMNL1, MCF2L, ANK3, SEC16A, TBC1D7, CUL9, ZBTB33, MUC5B, COG2, AXL, OSGIN1, INVS, HECTD4, DST, RIN3, CBLN2, FTL, PRR19, CASZ1, NEXMIF, ZFAND6, SLC4A7, EVA1B, RASAL2, HSP90AA1, ADRA1B, ANKK1, NPEPL1, ADAM2, TCAF1, TELO2, LAMA3, ZNF451, XAF1, GPRASP1, FBXO34, TET3, CSMD3, FBXO11, AGTPBP1, DRC11, RBM26, PITPNC1, DDX23, OR52A1, PRAG1, WNT11, HSPA12A, DOCK7, SLCO1A2, SRSF6, KMT2D, ZNF622, CAPS2, ARHGEF11, RIPOR3, REPS1, LYSET, ASIC4, GCGR, DOCK4, ATP6V1A, SH3YL1, DNAH8, KIF15, CEP170, RGS17, SMG1, MCUB, GRM6, FLRT3, ABLIM2, ASPM, SNX13, NVL, ACOT6, ZNF605, RSPO1, CD44, DENND1C, STX3, ADGRF3, VPS13B, HMGCS2, ACAN, GRIN2B, ZNF536, KANK1, RPTN, SLC43A1, PBRM1, DMD, STAT2, ZFYVE16, ACD, ACTB, CSF2RA, LRRK2, MYLK, ZNF74, CDH2, PLG, ELF2, CNTNAP5, MARVELD2, PPOX, UBR5, DARS1, CNTN6, NPHS2, DLGAP1, FLACC1, ARHGEF17, DISP3, TGM6, LGI3, FMR1NB, HGF, PCNT, ARNT, DAGLB, NEO1, ZFYVE26, PNMT, ADAMTSL3, PRR12, YWHAG, VEZT, TBL2, CHTOP, MMACHC, HPS5, TMEM132E, SMARCD2, WDR11, ASH1L, WASF3, NUCLEOLIN, SHCBP1, SSX2IP, SUFU, MYH7, LPIN2, HSPG2, PLIN1, MRPS28, PRKD2, SRGN, VNN1, NRXN1, CDH8, CDC42EP1, FAM169A, MFNG, MAGED2, KLHDC7A, IFT43, ETNPPL, CEMIP, KIAA1671, MYO1C, SUSD6, CSMD1, GRID2, TSHZ3, HYDIN, ZNF697, PADI6, HTATSF1, ZEB2, DUSP5, CDK2AP2, ZP4, GUCY2D, HPSE2, CDHR3, TMEM131L, TMEM130, BCAS1, SMAD3, KAT5, ANKRD9, RCBTB2, TEP1, BMP3, PDIA5, CCAR2, FZD2, ACAD8, SPTBN2, ARHGEF5, TSPOAP1, PCNX1, NAV3, MPPED1, THEMIS, ARHGEF28, SLC43A3, TMEM178A, CMTR1, ATG2A, TP53, CACNB4, CNGB3, UBE2QL1, KLHL4, FHOD3, GATAD1, VWCE, HYLS1, CCL19, INPP5K, CEP104, SCNN1A, SOCS2, BMP2K, USP1, EEPD1, CHMP2A, ADD1, MUS81, LRRC27, SKIC2, TMEM134, RUSC2, KANSL3, PCDH7, LARGE1, GNA14, FAM171A1, PALLD, RNF43, OSBP2, GPCPD1, MCM4, MRPL54, BDP1, NUMB, PCF11, TNC, MAPT, EVX1, SLC12A3, PFAS, NUP37, SBK3, ALCAM, FBXO40, TFDP2, VPS9D1, EEF1A1, PRKCA, SFN, NOTCH4, DENND4B, MAGI3, DDHD1, PTGS2, PIWIL3, PRODH2, CFAP251, CSNK1G1, ANKRD49, SLC38A9, TLR3, ZNF786, MYO3A, SOAT2, SLC34A2, ATP10B, RFX4, RSPH1, SCO2, DHX34, PRKN, TNFSF13, TTN, CENPH, DFFB, CFAP46, PLEKHG2, GTF2F2, GUCY1A2, KLHL1, RYR1, TPGS1, QSOX1, DNMT3A, IRAK1, MFAP3, SAMD11, TMEM229A, LRP4, SOX8, ALMS1, ZFPM2, TRIM41, SPATA18, DSG1, ZNF134, RPRD2, ETNK1, PPP1CC, AHCTF1, ZNF517, PDE6H, TSHZ2, POLI, ARNT2, MAGEB10, BNIP5, EID1, ZWILCH, HK2, DYNC1H1, IFIT5, DSP, ATP6AP2, CDK12, RREB1, ITGB8, PTRHD1, TMEM231, PKHD1, RRP9, RAB11FIP1, TCEA1, HNRNPA2B1, RANBP2, TTC39A, OR13F1, ZNF835, CEP19, KCNA6, PLK1, ADGRG6, FGR, OLFML2A, POLDIP3, RYR2, CPLANE1, PLXND1, CAGE1, MTA1, KIF19, AREL1, MAP3K21, PFKM, TRIP10, SETD1B, RGP1, TDRD3, BRD1, GPR180, ACCS, DMXL1, CACNA1F, YARS2, CNBD2, AFF2, PHKG2, QDPR, RIPK4, EIF5B, UBR4, NEB, PDE10A, ABCA13, CDK4, SARAF, FCRL1, EXTL2, KCNMA1, ADCY5, CHD9, FRAS1, COL4A6, DNAH9, VARS1, BEND2, SLC22A16, EPOP, POLRMT, GBE1, STARD9, PTPRH, EVC2, PIDD1, ABCB5, XIRP2, RIOK2, VGLL1, CALML6, CCDC186, RBM38, CHD7, BCL9L, PLPP6, SBK1, ORC6, TNS1, PEX26, CELSR3, FBN2, DNAH3, GAP43, CACNA1G, PER2, NCAPD3, HMCN2, KCNH3, PRR5L, TNN, RBM4B, FAM135B, RBPJL, RGS19, PCSK6, ARHGAP22, ZNF543, RRAD, HDAC11, MRPL43, PSMA6, OR6F1, SMAD1, PROX1, MRPL57, CEP135, CDCA4, ULK3, CACNA1D, SETD6, DSCAM, STK3, PHLDB1, WDCP, CS, MAMDC4, LRRTM1, CHPF, GIT2, FUT4, LMNB1, ANKS6, CCDC78, ATP5F1A, C9, OR5M8, ARHGEF12, VWA5A, SLC16A12, QTRT1, FLNA, ADGRL3, GALM, ACER2, OR11H6, IL12RB2, AEN, ABCF1, C12orf43, TENT4B, FZD1, GRIPAP1, RAB15, SPSB4, MTMR1, RP2, LRP1B, EDIL3, LIX1L, TGIF2, TPM1, SLC1A4, TEKT2, JPH3, GSTO2, MYH8, RBBP8NL, SPIN4, STT3B, STON2, RRM2, MKI67, FAT3, MFSD6, RBM12, MRTFB, ZMYM4, GRHL1, THSD4, SFXN5, MINK1, EPS8L1, SNX4, CTPS1, GSDMD, CSTF1, DIPK1C, GLUL, ATP10A, HEMGN, TINAGL1, HMBOX1, SIRT5, GNMT, PPP1R14D, TRIM58, MTBP, GPS1, NADK2, ACVR2A, WHRN, THBS4, TENT5D, NLRP5, STOX2, EFCAB6, AGL, LSMEM2, SLC16A3, RTN4, KRT75, RNF135, CDKAL1, LRFN4, PIK3CG, HIVEP3, DNAH14, KANK2, SIAH3, FSTL3, ZBTB45, MN1, CLCN3, OR4D1, NDUFS3, WDR27, UBE2Q2, ZBTB5, RELN, NUP153, TDRD6, USP26, FICD, XPNPEP2, PCDH15, TTC8, IL10, CBLB, GALR1, CCKAR, VPS50, HECTD1, FLCN, CDC42SE2, SLC25A43, HMX1, PIEZO2, RGS11, ISM1, BMAL2, KLRG1, DNAH6, ACVRL1, ASB1, PRKRA, CORO2B, SPEG, ADAMTS20, GRTP1, LAMA1, TMEM184A, NLRP3, TIGD6, P2RY12, TMEM94, KLHL34, SORCS2, PLEKHA4, BCHE, NOTCH2, KLHL32, TSC2, DISP1, DAGLA, DVL1, CFAP54, TTLL12, C3, CGAS, ZMAT4, MEIOSIN, SCN2A, OR14I1, PITX3, CSNK1E, ZNF462, HSPA2, WDFY3, HSD17B4, RESF1, ALKBH5, NHLRC2, RTN1, ARMCX4, CCNDBP1, ZNF550, TARBP1, GAPDH, MAL, CDK8, CNOT12, COLEC10, OTULINL, NDFIP2, CUL5, ATP13A1, ZKSCAN1, CRYBG3, ITGA11, CCDC77, DPP10, WTAP, CHRNG, UTRN, MTTP, XPNPEP3, IRAK2, PCSK4, ZC3H8, STEAP4, THSD1, USP36, NME8, LIG4, GTPBP8, SPICE1, FGFR1OP2, INTS4, TMEM255B, GYG2, SRARP, PAPPA2, PAIP2, NCOA2, ADGB, DHRS7, OR4E2, NR5A2, CDR2L, MYH3, HNRNPD, ETFBKMT, GAS2L3, MOB2, BLM, BTG4, KIAA1958, CMYA5, DNAJC22, KRT82, TRIO, CFAP410, LZTFL1, TIMELESS, RUBCNL, TMEM63A, ARAP2, FANCD2, RALBP1, FAT2, POSTN, DSC1, OR2T27

Column: 42003_2021_2683_MOESM4_ESM.xlsx-S_Data_6-Unnamed_3
Caption: Supplementary Data 1-10
Genes (1424): AIPL1, IVD, RMDN3, IL12RB2, TTBK2, BET1L, FLCN, CTDNEP1, MAD2L1, TMCO5A, RSBN1L, TNFRSF19, PLAAT4, FGF5, CCND1, MYBBP1A, NUP88, PRSS12, DEFB136, RASD1, ZNF596, EPS8L2, TACR3, OR6V1, NLRP6, ZNF770, KCNK4, MFSD6L, ART3, CKAP5, NBEA, ALDH3A2, PID1, CDRT4, CD59, MAP2K4, PLCB3, ESCO2, ADAMDEC1, WEE2, CATSPER1, SLC16A14, SPDYC, SART1, CAPN3, FOSL1, OR5B21, ANGPTL5, IBSP, ZNF106, APIP, COBL, CCS, GABARAP, ALDH3A1, LDLRAD3, LARP1B, HPSE, ZMYND15, ZNF624, INPP5D, OR6Q1, PLD6, SLC22A10, ABTB2, PRLH, ZFYVE19, ATPAF2, FBXL13, COX10, GPC1, LIPJ, NLRP1, COPS7B, APLNR, RCN1, CCDC158, COQ2, SLC9B1, MTMR9, ATP8A2, KMT2E, CXCL16, CCDC87, DNAJB14, POLR1D, HSPA4L, PMPCB, LAMTOR3, PIRT, PLAC8, RPAIN, CD81, DENND2A, SCARB2, RCVRN, BRAF, LAMB4, CRACR2B, CLEC5A, TMEM11, PHYHIP, SAP30, PTEN, HSD17B12, ACCS, CDC42EP2, B3GAT3, R3HCC1, MMP3, BLVRA, CCDC146, DCDC1, PAMR1, B4GAT1, PRSS23, CYB5D2, FAM180B, LANCL2, CABP2, TOP3A, RPS6KB2, RINT1, C8orf74, SLC22A8, NUP54, RASSF7, SLC39A14, SLC30A4, CDS1, NUCLEOLIN, ADPRM, TRAPPC1, AFG2A, MEIS2, HPGD, DHRS7B, DUOX2, CCNA1, SF1, STOML3, CLU, RAMP1, C11orf86, RPAP1, KIAA1549L, IFTAP, RBM4B, EFEMP2, CCNG2, CBLL1, OIP5, DAPP1, DAGLA, MYRF, SPAG7, C2orf72, SLC46A3, DRG2, EFNB3, SCLY, TMEM223, SF3B2, UGT1A6, GSX1, USPL1, ADAD1, NME8, ASB18, DHRS7C, MTTP, GIGYF2, NUDT18, KCNQ1, STRC, BANF1, TAS2R41, BEST1, KIRREL1, KLHL8, SOWAHB, IGFBP1, IGHMBP2, CD1D, DCLK1, PIGL, MPHOSPH8, HNRNPDL, ADH6, INTU, PER1, TNFSF12, VWC2, SLC22A12, INHBA, MTMR6, CCM2, IL23R, FGL2, ANK2, C15orf62, TMEM134, RNASEK, ATP6V0A4, RIN1, HAND2, ROMO1, HAUS2, ALPK1, MOB2, GBX2, PRRG4, PCLO, MRPL1, MAPK8IP1, RAB19, MEN1, CISD2, MYH13, AKAP10, TMEM109, VMA22, FRMD5, WDR76, IMMP1L, LMNTD2, UBE2G1, MMP8, LRRC57, SEMA3E, DTYMK, PAQR3, OR10AG1, ASCL2, CNIH2, OR5M11, MUC5B, TRIP12, AP1AR, CKAP2, SHANK2, BIRC3, TMEM220, TSPAN4, PTK2B, CRYL1, PSMC6, GSAP, RANGRF, UBR1, BMPR1B, HERC3, CHRNE, PTDSS2, EHD4, CIMAP1A, B4GALNT4, GID4, FAM124B, STK17A, DIS3L2, SIGIRR, B3GLCT, LGI3, GLTPD2, INCENP, ELP4, LRRN4CL, BAHD1, NAA40, NAA11, SP140, MPEG1, CBR4, RHOD, PDLIM5, ZNHIT2, TMEM123, NAA38, FJX1, NPNT, CHRM4, STX8, LARP7, GK2, LPXN, MARK2, PRR5L, RASGRP1, ELOVL6, DVL2, CCSER1, TRMT10A, PRPSAP2, SLC5A10, CEBPZOS, MGA, XPO7, DOCK5, PHF21A, SH3BP4, PATL2, PTPN12, ENPEP, PFN1, UBN2, FZD4, PCF11, SDHAF2, FERMT3, CNTF, CLEC2L, MED11, AURKB, BSCL2, SYT12, DNAJC2, PATL1, NGEF, ABRAXAS1, FKBP2, EIF3J, ANKRD63, FAM241A, TRPV2, LRIT3, PHTF2, SERPING1, RAD9A, RASGRP2, TM4SF20, NOBOX, DKK2, DRC11, RBM14, BMP1, PYGM, SMAD9, MMP12, RPS6KA4, OR4D9, TMEM132A, ANKFY1, SEPTIN11, EMCN, SPRY1, GJB6, FRMD8, FEN1, TSGA10IP, RCOR2, PSMB6, MYH10, ZAR1L, SACS, OR6B1, FAM167A, SPRED1, MRGPRG, CDK13, MYO15A, GNG3, NHLRC3, SUPT20H, ANKRD50, CCDC81, CCNB2, PELP1, TMEM213, CCDC89, GNRH1, CHKA, CCDC85B, RAB38, CAB39, SPECC1, SMCR8, SCARA3, ANXA3, MMRN1, BORCS6, CLDN7, CCDC71L, CDK8, GCHFR, VPS39, SYT13, PFAS, TRPC4, ZDHHC20, ACTA2, FLRT1, CREB3L1, PAPSS2, MAPK10, DPP3, ADH4, RBMX, TRMT112, TMEM179B, DAW1, ARHGAP44, KATNAL1, NLGN2, GPRIN3, FAM131B, CYP2U1, MROH2A, MAGI2, SERBP1, HNRNPD, SLC26A5, MMP20, SLC25A11, VPS37C, COL4A4, MPPED2, PPEF2, OR5M8, ANXA5, TMEM139, SLC13A5, SLC67A1, TRIM35, TMEM150C, LIN54, C1QBP, MFSD8, TGM5, RNLS, RASL11A, PACS1, LAMB1, SPART, TUBGCP4, NKX2-6, SNAP23, COG5, ANKRD22, STIP1, FLT1, CROCC2, SNED1, MFAP4, OR2A2, KLHL30, RTP5, PPP2R2A, TET2, GAL3ST2, BMF, SAXO4, CFI, COPS4, AFG2B, TMX2, OVOL1, DPYSL2, NUP160, IGF2, ZYX, NRCAM, UNC93B1, EBF2, UQCC3, DUOX1, POSTN, BATF2, SNX32, TNNT3, OR4S1, SCYL1, OR4X1, SEMA3C, OR8U3, CATSPER2, SHMT1, HIKESHI, QRFPR, VEGFB, SLC25A31, ATG16L1, TIFA, PLK4, CCL20, SLC15A3, FGF4, SLC25A37, RALA, SLC22A11, SHROOM3, PLA2G4D, COPS3, CD36, POLR3D, SYPL1, CHRNB1, RNF6, DISP1, MTA2, GAS7, TYRO3, CHID1, GSTCD, AHNAK, GPS2, YPEL4, NAPEPLD, DTX4, PDS5B, ATG4B, OR4D10, OR4C6, WT1, RIC8A, MAPKBP1, DISP2, STMN4, SNX15, EML3, ATP1B2, UNC5C, ACP2, VSTM2A, CSTF2T, HADH, ARHGEF15, CTSD, HIPK3, TEX26, KLC2, CHP1, PC, RNH1, MRPL11, OTUB1, TCAF1, CCNI, SCRG1, AP5B1, TNIP3, EXOSC9, TRIM69, NEFL, DGKD, ALX4, ANKMY1, SH3RF1, PDIA4, GLYAT, OTOS, LRRC4C, COL25A1, CEP126, FBXO8, C1QTNF4, CHRNG, LATS2, POU6F2, TSPAN5, MSRA, MPDU1, SLC2A4, SPG11, RHOBTB2, CD44, FGF17, CAPRIN1, CHST1, PNPLA2, ETNPPL, GRM5, FAM89B, MIEF2, MAP3K11, ELAC2, SPHKAP, PPP3CA, TTC17, CDKL2, THAP6, FAM181B, SGCG, SDAD1, SLC22A6, OR4X2, INO80, OR5M3, SIPA1, MGAM, PIDD1, TMEM80, EZH2, CHMP7, FGF2, CPAP, PLAAT5, TMEM151A, ATAD1, CASP2, CHRM1, TIMM10, SLC47A2, NYAP2, TERB2, RCE1, PRG3, MYOCD, SVOPL, GLP2R, IGFBP3, TEKT3, ALOXE3, OR4A47, DUSP8, LRRC56, COMMD9, NEK1, FAM111B, DGKZ, TRPV6, SGMS1, OR8K1, ACKR3, OR5F1, CTSB, SHBG, ATP12A, TM4SF5, ARHGAP1, CAPN1, RNF222, EIF1AD, SGMS2, GANAB, OR5B2, ODF4, FGF19, RAI1, USP43, USO1, TGM7, TEX44, CFAP52, HPF1, HERC6, IL2, PPFIA1, ENOPH1, FNBP4, SOFU1, PAPSS1, PIK3CG, DRC3, AQR, NRXN2, PPP3CC, STARD3NL, GPR55, SORBS3, INTS9, SPARCL1, UFM1, ACAP1, THAP9, MAPDA, OSBP, RCHY1, TP53, CHAC1, TIGD3, ZPBP, HMGB2, F2, ADCY1, KIAA0753, ASRGL1, TP53I11, LSM8, OR5AS1, SERINC4, MFAP3L, SMTNL2, QSER1, STBD1, C4orf36, ZNRD2, ULK2, SEMA3A, OR5AP2, EFHD1, NXF1, G3BP2, KRABD2, CNOT6L, OR5M9, ADORA2B, GNAI1, STARD9, ANTXR2, TAS2R5, AADAT, CYB5D1, CREBZF, KBTBD4, IFT56, GPR22, LIPA, IFT88, WRAP53, CXCL10, HIPK2, LPL, EPB42, TWIST2, TAS2R39, SYT7, VOPP1, TBCK, NDUFAF1, RAPSN, BRSK2, NUDT22, SLC16A11, CNTROB, PALLD, SLC9B2, MAPK7, MYBPC3, PINX1, DOK2, ARRB2, FADS2, KIF1A, SNORC, GPR12, SLC18A1, PELI3, OR2A25, HPGDS, TRIM44, PDE5A, SPI1, ZBTB3, TAF6L, DNAH2, PKD2, TBXAS1, ADCK2, DEAF1, CEND1, THAP4, PEMT, ALG5, LHFPL6, TBC1D10C, PSMD13, ARHGAP24, TPCN2, CCDC83, OR9G4, P2RX3, BAD, OR2A12, EXT2, EPDR1, GTF3A, POLR2G, ACTN3, TMEM126A, MMP1, SORD, IMP4, KIF1C, PLA2G4E, PGGHG, ZDHHC24, COA1, LEF1, COX8A, ORC5, UBXN1, OR5W2, CDIN1, TMEM60, PPM1K, SLC47A1, MED31, IFITM10, DLL4, DMTN, MTUS2, PSMC2, SLC1A2, DDC, OR9I1, NDNF, PDCD1, HARBI1, MED19, STARD13, TNFRSF13B, CYB561A3, CFAP299, NCOR1, MYOZ2, RHOV, SPNS3, SOX15, UGT8, GFRA2, C4orf17, SHISA2, OR10W1, ZNF287, NAP1L5, ARHGEF38, KCNK7, ANKRD13D, HDLBP, ASB1, NUDT9, ABHD18, DUOXA2, PROSER1, SLC3A2, PITPNM1, CHST14, ARMC9, PRSS58, OR4P4, FBXO3, ARL14EP, MRGPRF, CTTN, ATG2A, CDK2AP2, ELL3, DDB2, MMP13, MAP4K2, PRDM8, LRP4, FAT4, HELQ, MINK1, BCL6B, SAG, VWCE, RRH, CCDC90B, C11orf24, ALKBH5, MRPL49, MADD, BIRC2, H2AZ1, OSBPL5, A1CF, NADSYN1, CCAR2, ALDH3B2, SLC10A6, TBX10, VMO1, PITX2, ING5, SFRP4, BLTP1, ENO3, ESRRA, TLR5, EPHB6, DENND11, CXCL13, RFXAP, NDUFV1, KCTD9, ABCG2, MICU2, EPHX2, PPIP5K1, EXOSC8, SYT8, INTS12, VPS51, WDFY3, CACNA2D1, BMP3, UBE2L6, FREM2, REEP4, SEC31A, ADAM28, DMP1, OR8U1, CCDC9B, PRSS56, ADRA1A, ALOX15B, ATP6V1B2, SAC3D1, LCMT2, SSBP1, TRPM8, RELN, SYVN1, DLG2, YAP1, FIGNL1, DOCK10, COL4A3, NUSAP1, PITPNM3, NDUFA10, ASGR2, TAS2R3, BLOC1S6, NEIL2, FABP2, HJURP, RAB3IL1, LRRC10B, RPUSD2, ALOX12B, ZBTB4, CLP1, TRPC3, OSTC, TRPT1, SLC43A1, SLC25A45, EHF, CRY2, EIF4E, TDRP, CD68, AP2A2, SPTBN5, PRPF19, VPS36, GAL, CAMTA2, EGF, KCNJ13, NPAS4, MFAP1, BLK, EGFR, GATM, SLC7A1, ADAM7, SSH3, CD82, NUP58, ARFGAP2, GATA4, SLC26A3, LNX2, NDUFB2, RAB17, PRDM5, CARS1, NEUROG2, GIMD1, CTNND1, PIP, CTSF, SMTNL1, SPATA3, PPP6R3, AGFG1, AFF1, VPS41, RAP1GDS1, RNF167, LIPF, FGF11, FAM185A, HES6, OR4A15, SLC37A3, SYNPO2, C11orf91, PHF23, ZSWIM7, SERTM1, MRPL21, HRAS, ENTPD4, HES7, EXD1, NR1H3, LMO2, TAS2R38, NDST4, RNF17, FIBP, DNAJC17, ITPKA, SMARCAD1, PCNX3, OR4C15, IFT54, MAJIN, MIPEP, LZTS1, DHCR7, GLRA3, NAMPT, CD5, MYH1, B2M, PRSS55, LRRC55, MS4A15, FADD, MED9, SAP18, FBXO39, USP53, ALDH3B1, TSPAN32, SLC26A4, CD151, ATOH1, HMGB1, EIF4A1, PLA2G4F, LOXL2, SUGCT, PASK, ARHGEF5, ACTC1, FARP2, TIGD2, THSD1, LTBP3, CDAN1, JMJD7, CTSW, OR5D18, RASGEF1B, XPO4, PARP12, FADS3, SPEM2, TRPC6, GAL3ST3, AIP, IRS1, PLCB2, ERFE, HS3ST3A1, GPR35, RHBDD1, DDIT4L, TMEM62, CCNA2, TNK1, NAP1L4, FAM111A, ANO9, RELA, CSTPP1, DDIAS, EFCAB10, RTN4RL2, LSP1, SCG5, MS4A13, ZSCAN29, EGR3, FBXO25, CDCA5, GALNTL6, CATSPERH, RP1L1, CSTF3, PKP3, TTC19, CHD3, TMEM88, OR5AR1, ELF5, PICALM, TH, RNPEPL1, ZC3HAV1, PPP2R5B, CHRND, ZFPL1, FHIP2B, PIK3R5, FDFT1, PDX1, COL6A3, KAT5, HGF, GJB2, SLC25A35, GNAT3, FLII, MCUB, SYTL2, INCA1, ALKBH3, NATD1, SLC35C1, CHTOP, EPN2, KIF13B, EIF3M, TNNI2, KIAA1549, RAG2, TAS2R40, CD248, TP53BP1, DHX33, CCNDBP1, ATL3, PRCP, OR5B17, CST6, RTF1, ATG13, PER2, PTPMT1, COXFA4L3, STAMBPL1, CUL1, BMP2K, TRPM5, LIPK, YAE1, SIRT3, BRCA2, TSLIG3B, OR4B1, CCDC32, AMBRA1, SLC29A2, NKX6-1, WSCD1, CUL3, RFC3, SSRP1, PDHX, CCDC42, SFTPC, GANC, KCNJ12, LRRC75A, RNASEH2C, PPP1R14D, KCNAB3, CCDC88B, SCO1, ZFP3, PNOC, EEF1AKMT1, MANBA, SCD5, HDAC4, FSIP1, ARL4C, URAD, EXTL3, MAP1A, C11orf68, PGRMC2, KNSTRN, CELF1, API5, ZNF18, CDCA2, PPA2, PRKG2, TCIRG1, TOLLIP, NFKB1, CCDC86, LGALS12, CHRNA2, LRP5, CFAP300, TMEM107, XKR6, CCDC73, SHF, TKFC, CABP4, GJA3, SEMA3D, ELP3, STC1, BBS12, HSD17B13, MRPL32, NDEL1, MMP7, SPINT1, TM7SF2, BBS7, TRPV5, TTC9C, TSPAN18, ITM2C, GAR1, PIWIL2, EIF2AK4, SRPK2, AMPH, YIF1A, CAT, PRKAR2B, TESMIN, NMUR1, PDE6D, SREBF1, CPSF7, PACSIN3, DPF2, DDB1, NTN1, SPP1, RAB30, GPR152, CENPV, BUB1B, ATXN7L1, SLC19A3, FXR2, CNOT12, CDHR3, DEPDC7, FRAS1, PNPLA8, NEFM, NDST3, RBM44, NUGGC, NAT10, SCGB1A1, CLCN1, MMP27, SEC24D, FBXO36, TMEM216, HBP1, FLT3, ELP5, DNAJC4, HR, FAM13A, SEC61G, SCARA5, IKZF1, THBS1, NEU2, TRAM1L1, OR10V1, STK25, PMP22, COG6, EHBP1L1, ZZEF1, PEX16, USP22, BIN3, OR2A5, OR4D6, XAF1, ZFTA, MYH8, C7orf57, ACADVL, PPP1CA, OR5T2, PAN3, BDH2, CPT1A, CENPE, RAB1B, BTBD18, NT5M, SEMA6D, LRFN4, GRK2, SACK1G, SRP14, RAG1, MYH4, TEKT1, EED, CTDSPL2, OR8K3, TMEM126B, FAS, MRPS31, CD6, FADS1, RABEP1, NPPC, KDM7A, POLR2A, DUOXA1, DNER, GPAT3, TMEM135, ROM1, PNMA2, MTIF3, LRRC17, ZNF408, RAD51, STPG2, OR4D11, EHD1, ECEL1, AGK, SKA3, TCP11L1, CDX2, OR4S2, WDR74, GLI3, KPNA2, B3GNT7, DPH6, USP12, CH25H, NDUFS3, HSPH1, ADAM29, SEC24B, UBB, GRB10, HECW1, SAT2, EPHA1, ALOX15, GUCY2D, PLD2, SUSD4, KL, MYH3, STX5, ANO7, UBL3, BANK1, GOLM2, OR5A1, WASF3, POLA2, KMT5B, SLC16A13, CAPN10, CEP44, PTPN13, SNCA, DLD, CTC1, SPP2, KNL1, KDM2A, GGT6, TOM1L2, ABCA13, BRMS1, ANO1, NUDT8, TMEM102, MACROD1, SHISA6, CLCF1, AGBL2, OR4C5, AGAP1, RXFP2, RNF112, HMBOX1, PSPC1, MAB21L1, PTPRJ, CSKMT, LARGE2, MEDAG, VPS18, DUS4L, METAP1, IL21, FREY1, METTL14, INTS5, TPK1, TRAF6, SUN3, FGF9, PIK3R6, OR5D14, OR2A14, ALOX5AP, GJD2, LIPM, PIMREG, MLPH, KDM6B, PSMD1, B9D1, SLC39A8, DERL2, GPR137, ALOX12, PRSS37, FOXO1, ME3, MUS81, LLGL1, FZD3, ZNF395, PHRF1, INS
